Paper: PMC10867109
Source: Rummagene, which extracts columns of genes from supplementary tables. Genes are given as human symbols even where the study used another organism, and not in the table's order.

Column: 41467_2024_45585_MOESM1_ESM.pdf-0-Protein
Genes (15): GATAD2A, HCFC1, HMGA1, HNRNPA2B1, HNRNPC, HSPA5, NPM1, PRRC2A, RIF1, SET, SF3A1, SF3B2, SNRPB, TRIM28, ZBTB11

Column: 41467_2024_45585_MOESM3_ESM.xlsx-MS_of_H1299-EV-Protein_Name
Genes (65): ACTA2, ACTB, ADH6, AK2, ANXA1, ANXA2, ATP5F1B, DCAF7, DDX3Y, ECM1, EEF1A1, EEF2, EIF3I, EIF4A3, EWSR1, FCGBP, FUS, H1-1, H2AC1, H2BC1, H2BC3, H4C1, HNRNPA1L2, HNRNPD, HSP90B1, HSPA1L, HSPA8, HSPA9, IGF2BP1, JCHAIN, LAP3, LMO7, MAT2A, MAX, MTHFD1L, MVP, PGD, PSMD14, RPL12, RPL23, RPL29, RPL3, RPL31, RPS14, RPS18, RPS19, RPS2, RPS3, RPS8, RPS9, RPSA, SETSIP, SLC25A4, SNRPD2, TNRC6B, TRIM21, TUBA1A, TUBA3E, TUBB2A, TUBB4A, UBA52, VIM, YWHAB, YWHAE, YWHAZ

Column: 41467_2024_45585_MOESM3_ESM.xlsx-MS_of_H1299-F-HA-SET-Protein_Symbol
Genes (221): ACTA2, ACTB, ACTR5, ALYREF, ANXA2, ARID2, ASH1L, ATF2, ATP5F1B, BCL7A, BMI1, BRD8, C11orf98, C19orf53, C5orf24, CAT, CBX1, CBX3, CBX5, CBX8, CCDC86, CCN1, CD2BP2, CDSN, CHTOP, CSNK2B, DCAF7, DDA1, DDX21, DDX24, DDX3Y, DNAJC9, DPY30, EBNA1BP2, ECM1, EEF1A1, EEF1D, EEF2, EHMT1, EIF4A1, ENO1, EWSR1, EXOSC1, EXOSC6, FAM32A, FIP1L1, FN1, FOXK2, FUS, GATAD2A, GATAD2B, GGCT, GON4L, H1-1, H1-10, H1-2, H1-5, H2AC1, H2BC3, H4C1, HCFC1, HMGA1, HNRNPA1L2, HNRNPA2B1, HNRNPAB, HNRNPC, HNRNPCL3, HNRNPD, HNRNPH1, HNRNPH3, HNRNPK, HNRNPM, HNRNPU, HOXB4, HSPA1A, HSPA1L, HSPA2, HSPA5, HSPA8, HSPA9, INA, JCHAIN, KMT2A, KMT2B, LMNA, LSM10, LYZ, MAGED2, MAT2A, MATR3, MAX, MBD2, MBD3, MBD6, MDC1, METAP1, MMUT, MORF4L2, MRPL46, MRPS22, MRPS23, MYBBP1A, MYL6B, NONO, NOP14, NOP2, NOP53, NPM1, NUP50, PCBP1, PCGF2, PGD, PHC1, PHC2, PHC3, PHF10, PIH1D1, PKM, PLBD2, POLR1C, POLR1D, POLR1G, POLR2E, POP1, PPP2CA, PPP2R1A, PRDM15, PRDX1, PRRC2A, PRRC2C, PRSS3, PSMA8, PSMB6, PSMD14, PSMD4, PSPC1, RAI1, RALY, RANBP10, RBBP4, RBBP7, RBM10, RBM14, RBM17, RBM28, RBM7, REPIN1, REST, RIF1, RING1, RNF2, RPL29, RPS25, RPS6, RPS9, RSL1D1, RUVBL1, RUVBL2, S100A14, SBSN, SET, SETSIP, SF3A1, SF3A3, SF3B2, SF3B4, SFPQ, SGO1, SGO2, SHTN1, SKP1, SLC25A4, SMARCC2, SMARCE1, SNRPA1, SNRPB, SNRPE, SNRPF, SP2, SPIN1, SPINDOC, SRP14, SRP9, SS18L2, SSBP4, SSR1, SUGP2, TAF9, TFAM, THAP12, THRAP3, TIMM13, TOP1, TRIM28, TRIR, TSNARE1, TUBA1A, TUBA3E, TUBB2A, TUBB4A, TUFM, TXN, UBA52, VIM, WIZ, YBX1, YLPM1, ZBTB11, ZBTB21, ZBTB24, ZCCHC8, ZMYND8, ZNF408, ZNF444, ZNF445, ZNF574, ZNF579, ZNF593, ZNF646, ZNF768, ZNHIT6

Column: 41467_2024_45585_MOESM3_ESM.xlsx-SET-specific_binding_protein-Protein_Symbol
Genes (186): ACTR5, ALYREF, ARID2, ASH1L, ATF2, BCL7A, BMI1, BRD8, C11orf98, C19orf53, C5orf24, CAT, CBX1, CBX3, CBX5, CBX8, CCDC86, CCN1, CD2BP2, CDSN, CHTOP, CSNK2B, DDA1, DDX21, DDX24, DNAJC9, DPY30, EBNA1BP2, EEF1D, EHMT1, EIF4A1, ENO1, EXOSC1, EXOSC6, FAM32A, FIP1L1, FN1, FOXK2, GATAD2A, GATAD2B, GGCT, GON4L, H1-10, H1-2, H1-5, HCFC1, HMGA1, HNRNPA2B1, HNRNPAB, HNRNPC, HNRNPCL3, HNRNPH1, HNRNPH3, HNRNPK, HNRNPM, HNRNPU, HOXB4, HSPA1A, HSPA2, HSPA5, INA, KMT2A, KMT2B, LMNA, LSM10, LYZ, MAGED2, MATR3, MBD2, MBD3, MBD6, MDC1, METAP1, MMUT, MORF4L2, MRPL46, MRPS22, MRPS23, MYBBP1A, MYL6B, NONO, NOP14, NOP2, NOP53, NPM1, NUP50, PCBP1, PCGF2, PHC1, PHC2, PHC3, PHF10, PIH1D1, PKM, PLBD2, POLR1C, POLR1D, POLR1G, POLR2E, POP1, PPP2CA, PPP2R1A, PRDM15, PRDX1, PRRC2A, PRRC2C, PRSS3, PSMA8, PSMB6, PSMD4, PSPC1, RAI1, RALY, RANBP10, RBBP4, RBBP7, RBM10, RBM14, RBM17, RBM28, RBM7, REPIN1, REST, RIF1, RING1, RNF2, RPS25, RPS6, RSL1D1, RUVBL1, RUVBL2, S100A14, SBSN, SET, SF3A1, SF3A3, SF3B2, SF3B4, SFPQ, SGO1, SGO2, SHTN1, SKP1, SMARCC2, SMARCE1, SNRPA1, SNRPB, SNRPE, SNRPF, SP2, SPIN1, SPINDOC, SRP14, SRP9, SS18L2, SSBP4, SSR1, SUGP2, TAF9, TFAM, THAP12, THRAP3, TIMM13, TOP1, TRIM28, TRIR, TSNARE1, TUFM, TXN, WIZ, YBX1, YLPM1, ZBTB11, ZBTB21, ZBTB24, ZCCHC8, ZMYND8, ZNF408, ZNF444, ZNF445, ZNF574, ZNF579, ZNF593, ZNF646, ZNF768, ZNHIT6

Column: 41467_2024_45585_MOESM7_ESM.xlsx-Figure_3-Unnamed_1; 41467_2024_45585_MOESM7_ESM.xlsx-Supplementary_Figure_2-Unnamed_1
Genes (8): COL14A1, MMP19, MMP9, PECAM1, SET, SPARC, SPP1, ZBTB11
